Paper: PMC6781562
Source: Rummagene, which extracts columns of genes from supplementary tables. Genes are given as human symbols even where the study used another organism, and not in the table's order.

Column: ol-18-05-5310.nxml--Gene
Caption: for MM samples identified 55 ARGs that were significantly associated with EFS of MM (**Table I**)  Prognosis-associated autophagy-related genes in multiple myelomaBIRC5FKBP1BCDKN1AATICFOXO1TM9SF1ATG4DGABARAPNCKAP1FOXO3X10IF4X10BP1SIRT2GABARAPL1SUPT20HLAMP1ATG13CXCR4MAP1LC3ACTSBPRKDCPARP1ITGA6SH3GLB1DRAM1FADDITGA3APOL1PTX10NPPP1R15AHSPA5VAMP7BNIP3LMAPK1PINK1CALCOCO2HIF1ABCL2L1DNAJB9SQSTM1ATG9APRKAR1AX10VA1AHSP90AB1RAB24VX10GFAATG5ATF4WDR45BXBP1DNAJB1ARNTNAF1MTMR14CASP8GAPDH
Genes (51): CDKN1A, ATF4, FOXO1, CALCOCO2, PINK1, ITGA6, ITGA3, GABARAPL1, PPP1R15A, BIRC5, SUPT20H, MTMR14, RAB24, ATG5, MAP1LC3A, SH3GLB1, CXCR4, BCL2L1, CTSB, ATG4D, APOL1, ARNT, BNIP3L, ATG13, DRAM1, VAMP7, PRKDC, FKBP1B, FADD, ATIC, DNAJB1, PRKAR1A, HSP90AB1, TM9SF1, NAF1, HIF1A, WDR45B, CASP8, GAPDH, NCKAP1, GABARAP, SQSTM1, DNAJB9, FOXO3, SIRT2, HSPA5, XBP1, PARP1, LAMP1, ATG9A, MAPK1
